Paper: PMC8048883 (part 2 of 3)
Source: Rummagene, which extracts columns of genes from supplementary tables. Genes are given as human symbols even where the study used another organism, and not in the table's order.

Column: table1.xlsx-Sheet1-gene_symbol
Caption: Click here for additional data file
Genes (1802): CBR3 SOD1 RAD23A KANK2 RNASEH2A PDS5A THOP1 AIMP1 ARF5 H4C9 TNPO1 DDX19B USP14 ALDOC API5 PPP6R3 PPP1CB RFC1 IRGQ TUBB TUBB6 SFXN3 SF3B3 PIK3C2A PSMA7 TUBA1C ADGRE5 RAB3GAP1 MYH10 SHPK RPS3A PGD GOT1 CLTB CDV3 SH3BGRL3 SLC25A13 ARF3 GFAP PAK2 MSN ERLIN1 CLTA PFDN4 PDIA4 COPB2 OAT HCFC1 CAD STX5 FXR1 SBDS DYNC1LI1 CEP170 THRAP3 PPIB IFT74 FHL2 CAP1 MRPL40 MSH2 XPO1 OGA SLFN13 PDCL3 NUP107 TMED10 DDX27 XRN2 YWHAZ RPS7 DBR1 CD99L2 OLA1 PRRC2B PPAN ALYREF TUBB4B PPP2R5D MTAP NLE1 MCM3 PXN NUCLEOLIN GNL1 KRT4 ANLN HPCA SEPTIN11 BCAP31 PRR14L PIK3R4 SEC22B PPP2CA SMARCA1 POP1 NAE1 EHD4 RAB1B ADH5 PPIA TIMM44 ITGA5 ARFIP1 EDF1 FIP1L1 CUTA RNH1 LGALS3BP NENF ESYT1 ATP2B3 CSNK2B COLGALT1 PRDX2 DDX17 RPL10A ACTN2 ACTR10 ATP6V1A ASPH RTCB PNPT1 DDX46 PAPSS2 ARL6IP4 VDAC2 HM13 ALDH4A1 PLXNB2 F11R ARCN1 SMC3 THBS1 RPS28 SLC25A6 RCC1 HTATSF1 JUP UBQLN2 STK4 SAAL1 EXOSC6 GLRX5 TPM1 MYL9 ANXA8 PRPF4 PSMB4 ADNP IFITM2 SLFN11 MDH2 KRT8 SRP14 TTC1 PPM1A SPAG9 RRM1 SQOR COPS3 CLIC4 RPL36AL ACAT1 SERPINH1 EIF3A TAX1BP3 TSLIG3B CSTF3 PANK2 RRBP1 NLN CMTR1 MMUT KRT79 ZRANB2 CHCHD3 BTF3 PDIA6 SF3A1 PBK UBE2L3 TARS1 NQO1 PLIN3 IGBP1 SH3GLB2 TGM2 POTEF NIBAN1 CLPB GTF2I CDKN2AIP DNAJC7 PRPF8 DIS3 PFDN2 TBC1D15 PKM ENDOD1 TRAP1 DNAJC9 ELAC2 DNAJC11 UBE2L6 TDRD7 EEF1B2 PHF5A AP1G1 ATP6V1F CBFB YAP1 RECQL RNF40 RPL13 GID8 UACA HUWE1 RPS2 GALK1 ATP1A1 SAMM50 FMR1 GNPDA1 PALM2AKAP2 AKR1A1 NME1 SRPRB LRRC47 NRBP1 SSR4 KRT7 KARS1 CTSC SPATS2 SRP9 IDH3A SART1 UBE2M KRT1 KRT84 EPHA2 TP53I3 NOP2 EMC1 PDLIM1 OTOF NDUFB10 NUP93 AK3 CPNE3 SARNP MX2 RPL24 BAZ1B SMNDC1 TRAF1 TBL1XR1 CSNK2A2 EXOSC4 GFPT1 UGP2 PYM1 ACBD3 PRKCI COPG2 FAU MPHOSPH10 MCM6 COPZ1 COPG1 CYFIP1 LASP1 RRAS2 SUB1 HLA-A PKP2 RANBP2 CBR1 NOMO3 GBP2 VIM COPA PDS5B SNU13 DDX49 RPS18 ANXA6 HGS PLEKHA4 CLPTM1 RPL9 EMC3 DHX38 TELO2 AAK1 YWHAQ SMARCA5 KRT12 MAGED2 PSME3IP1 HSPA1A CDC23 ALDH6A1 SRSF9 EIF6 ST13 GSTK1 NTMT1 DDB1 MCM7 CD2AP GAPDHS CLIC1 TJP2 FH MAPK1 EEF1D CDC42 SMCHD1 PPA1 RPS9 LZTFL1 PSMB7 ATP2A3 EZH2 ERLIN2 RHOA RAN VPS29 OXCT1 ARPC5L ZNF326 MX1 MATR3 NOP58 KIF1A GNAI2 NUFIP2 TBL3 CCDC50 TP53 CAVIN1 SERPINB8 IDH2 DCTN1 HDGF RHOG EHBP1L1 STOML2 WBP11 TUBB3 GSTO1 TGFBI RPS8 GRPEL1 PNPO PDCD5 LMO7 DHX36 PRPF3 NCLN CAST RAD21 HNRNPDL CROCC TRMT1 MYO1E VDAC1 G3BP1 TAGLN3 TUBB2A NPM1 NAA35 DDX3X ACP1 PSMB2 DIP2B KIFC1 PATL1 RPL36 MYH2 CYB5B PGAM5 SLC2A1 SART3 RPS20 ALCAM PACSIN2 PAICS NDRG1 QDPR PURA PRDX5 GINS1 DDX18 TUBA3C NES HNRNPL HNRNPAB DEK ACTN1 GRWD1 SNX5 ARHGEF1 TBC1D23 CCAR1 H2AC12 MCM2 ADRM1 CYCS RTRAF RAB18 RARS1 NSFL1C ARF4 LAMB1 SCP2 VTI1B PPA2 SYAP1 IFIT3 CCT8 FKBP3 GCC2 CCT4 FKBP1A RPS17 CORO1C STT3A RIPOR1 MRGBP PSMB6 IST1 NUP54 MCCC2 TCP1 ARHGDIA PRIM1 HCCS SCYL1 CAV1 ARPC1B UQCRC1 MEA1 PRPH UBR4 MEAK7 STXBP1 EIF3J PM20D2 DBNL CTNNA1 RBBP5 HSD17B12 TJP1 FLNB ABCE1 COX17 UQCRC2 GLG1 GLOD4 GLUD1 GAK RUVBL1 IDH1 FEN1 SRP72 PLS3 ADPRS LMNB1 S100A16 RAB10 TSPYL1 COIL MSH6 RBM28 IFI35 TAB1 SLC16A3 RPS5 PDHB CARS1 SRP68 RIGI PRPS1L1 RPS4X FBL EBNA1BP2 ACIN1 ACTN3 HSP90AA1 PTPN12 CDKN2A KRT18 ACAT2 PSMD12 KPNA1 ATP2A1 POLD1 EFHD2 EPS15L1 VASP LRRIQ4 LMNB2 ROCK1 POLR2A CSDE1 RCC2 ARFGEF1 SFN GET3 CSRP1 ACACA NUP188 PICALM TYMS SYNCRIP KIF4A STOM AKAP12 RBM10 IPO4 USP7 DDX21 YWHAG EIF4A2 NME9 DAD1 ACTN4 HK1 EIF2A DFFA HNRNPH2 RAB2A HNRNPH3 DECR1 VBP1 IPO5 VPS26A EEF2 ELOB CLPP MDC1 GLB1 RPL27A G3BP2 DNAJB6 DST CTPS1 UBE2K EIF4G3 STX12 ZYX TXNDC5 IQGAP1 PHGDH RFC4 KIF20A GPKOW HMOX2 CTSD TAGLN2 MTA2 AARS2 CPSF1 RSL1D1 ATAD3B SLAIN2 PPIF ELOC RPLP2 ATP5PO CKAP4 SEC23IP TCOF1 C2CD3 RPL11 NCAPG STIP1 ILF3 NDUFA10 DHX30 ACADVL RAB23 SLC3A2 UBQLN4 TMPO SNAP23 SMTN OAS3 TM9SF2 FYCO1 RSU1 MRPL46 PPME1 PSMD14 CCT6A KRT3 PEBP1 CHD5 TPP2 SRPK1 AHSG AAR2 RAB8A DPYSL2 ROCK2 EEF1G ABCF1 SUCLG2 DPP3 ABCF2 RO60 MTREX ACSL4 KIF11 PFAS C14orf119 ANKFY1 ZNF638 KRT80 SUGT1 TAGLN RPAP3 VAMP3 PRDX1 RBM12 UBA7 PPT1 XPOT RDX DDX6 SMC4 ATAD3A NAP1L4 GOLIM4 PPID IMPDH1 IFIT1 RPL35A MANF TPD52 MACROH2A1 ANKRD30A KYAT3 HNRNPF EXOC8 CSTB WDR5 PSIP1 GNL3L TPI1 FUBP3 CDK5 DNPH1 DNAJA3 RPL35 ZFR MYBBP1A GOLGA4 AGTRAP PRPF40A G6PD EIF2S2 MAP4K5 DDX3Y COA6 FKBP10 WDR11 CPD ECHDC1 MRI1 PLXND1 H1-4 RFC3 STAT1 DYNC1H1 SRSF6 MDH1 HSPBP1 EIF2S1 RBM4 DYNC1LI2 RACGAP1 NOLC1 RAP1A RABEP1 SMS EPS15 TPBG HSPA2 MAPRE1 APMAP CKAP5 NUDCD1 ATP5MK NMT1 VARS1 MRRF MYL12A PLOD3 PODXL RPL29 WDR18 RPS24 PRDX3 KRT10 TXNL1 UBXN1 LUC7L3 LGALS1 SUGP2 LUZP1 CTNNB1 CNP CNN3 DKC1 PLS1 OSBPL11 RPA2 RAB32 SPTLC2 PSMD13 KPNA6 SEC61A1 GOLGB1 SSRP1 LMAN1 EXOSC7 ACTBL2 XRCC6 ARFIP2 GSTP1 EPB41L2 EIF3C PGRMC2 ERP29 PPP1CA TSR1 NONO PSMG1 RIC8A P4HB RALA DNAJA2 HDAC2 RIPK1 RAD50 CAPZA1 DDX5 HSPB1 PGAM1 DRG2 S100A13 LAS1L GNB1 SFXN1 DNAJA1 SYNM PFKL TUBA4A PGP ATP5PF DENR ARFGEF2 MRPL12 HKDC1 HSD17B10 AIFM1 MTHFD1 PRKCA ATRIP H1-0 PDIA3 CDK6 DYNLL1 PUF60 MCM4 TTBK2 GSK3B HMMR AFAP1 NIT2 KPNB1 KIF5A LSM2 TMSB4X YBX3 SERPINB1 SARM1 PCK2 MPRIP KRI1 GNAI3 RRP12 PTMA FSCN1 LTA4H FARSA WDR82 OSBP ESYT2 TBCD SRSF2 SEC16A AP1S2 LETM1 PRMT5 SP100 ACYP1 RMDN1 SHMT2 GIPC1 APEH VAT1 PABPC1 NSUN2 EML4 IFT172 SNX2 SSB ISG15 PPIC ARPC5 MYH14 ACOT7 DBN1 SON CCDC47 ATP2B1 PPM1B TRMT112 VAPB CD44 GSS PALLD ATP5F1B PRMT1 NUDC SKP1 ACAA2 PLP2 KALRN ENO1 CYRIB PKN1 UQCRB HSPE1 PGLS SHMT1 AHCY MCM5 EIF4H HADHB DDX41 NDUFS3 PSMB5 RHEB ACO2 MT-CO2 SCFD1 RPS3 CIAPIN1 RER1 EMD PPP2R2A PLOD1 PIN1 PSMD3 SF3A3 AXL SF3B2 TPR CLUH PLEC ACTG2 RSL24D1 GBF1 TOP1 EFTUD2 DNAJB1 SCCPDH RRP1B TOMM34 CCDC22 MRPL11 ZW10 PRDX6 TUBA1B RBM25 PABPC5 P4HA1 PFKP FXR2 NUMA1 RAB3B OXSR1 CTSB S100A11 MAVS DCTN2 RAB14 SERBP1 LSM3 ITGA3 POLR1C RPL12 PRKCSH EIF3G TPD52L2 RAB2B YKT6 ANXA1 PRKAR1A PTGR1 RPL7A RANBP1 USP5 KLC2 UBL4A RPA1 RPL13A HSPA1L PYGL NUB1 HLA-C PABPN1 RTF1 KRT6A VDAC3 MACF1 TOMM6 UQCRFS1 TKT AP2B1 NAGK SLC25A5 EDC4 RPL18 RDH11 PYCR1 ERCC6 PPIAL4G COPS5 DUT PSMA5 GNS PSMD2 EZR DNM1L CAPG ECHS1 ATP6V1E1 CRK ACTR2 DSTN TRMT6 RAB13 EIF4G2 FERMT2 RPL6 RAB12 TF AP3D1 S100A6 HSPH1 NPLOC4 RBM14 RAB5A PREP FKBP8 KTN1 TMEM109 CCDC6 EIF4B PEPD TCAF1 NFKB2 EIF5A AKR1B1 WDHD1 RPS27 LAMP1 POR PRKCE TXN AIP EIF4A1 PLCG1 ATP5F1D RPS13 PMPCB NME1-NME2 PARK7 TMEM123 POTEJ BCLAF1 GART PSMD6 ATXN2L CBX3 DDX50 NPC2 PDIA5 LRPPRC RBBP4 RPS6KA6 PSMC6 MLEC PPFIA1 BAG6 APOL2 PRPSAP1 UBA5 RPL23A CUL2 TRIM28 CSNK2A1 HSPA4L HAT1 CDK1 LONP1 SEC63 ITPA RPLP0 TXLNA SRSF7 PITRM1 PFN1 AHSA1 NAT10 FNDC3A DARS1 PFN2 SNRPD2 ANXA7 PARP1 SAFB PKN2 KRT72 ABCA7 PBDC1 NOC2L RRAD SURF4 HSPA8 RPS6KA3 GFPT2 CCDC171 MPDZ FAM114A1 KRT77 EPB41L3 SNX4 RBMX WTAP PSMC1 DYNC1I2 PML TP53BP1 VTA1 RAB35 ELAVL1 NUP88 ACSL3 CMAS PA2G4 TOMM22 SEH1L ENO2 UPP1 BLM PLAA YBX1 UBQLN1 HADHA NR3C1 ANXA2 UBE3C IPO7 NCEH1 FABP5 CHMP7 SERPINB6 FAM120A TNPO2 LDHA RUVBL2 CAT PRIM2 USP10 PDLIM5 HOOK3 EXOSC8 MRTO4 ERP44 ATP2B4 PTRH2 KRT73 UNC45A KIF20B TRAF2 USP37 TIA1 SAFB2 TPT1 C12orf43 UBAP2L PNN GPHN PDXDC1 ARAF SPTAN1 STMN1 AARSD1 TWF1 GNG12 ATXN10 TFG FER1L6 GGCT SPATS2L CNOT12 PANK4 SPECC1L SRRT EIF4A3 U2SURP PTPN1 BOP1 MAP7D1 MARCKS KRT17 RNF20 NASP NEDD4L KIF2C GSN KRT9 RAB6A SNRNP70 FKBP5 KRT19 ERC2 TOP2B NDUFS2 OAS2 SNRPC LOX EIF5B GNAS GAPVD1 SF3B4 EIF3M PSMB1 HPRT1 PSMD1 RNMT DYNLL2 STT3B DNM1 MME PES1 PPP1R8 CACYBP H1-5 ATIC NAPA ATXN2 SMG8 UGGT1 LDHB EIF5 MYH11 SH3GL1 CASP3 SFPQ UAP1 NARS1 ZNF207 MYOF SRC C12orf57 NT5DC1 HIBADH FAF2 XRCC1 CSTF1 ATP6V1B2 TRIM25 CHD3 PRDX4 LANCL2 ITGA6 RPL10 KRT14 DDOST CDC5L AP2M1 MCMBP PDCD6IP KATNAL2 DSG2 GINS3 TRMT10C TAF6 UBE2V2 CHORDC1 CUL3 FHOD1 CLINT1 PHB1 UBA6 SMARCA4 HSP90B1 GOLPH3 GLS OGFR PLOD2 FLT1 F3 CTSA ANXA11 PPFIBP1 RPS21 KIF2A EIF3H CRIP2 MTDH RAB11B NUP133 TOMM70 SMC2 CRKL KIF1B SCAMP3 NIBAN2 XRCC5 BASP1 UBA2 CCAR2 RTN4 CALR OPTN PPP1R13L L3HYPDH PSMC2 USO1 TFAM STUB1 BSG SAR1A XPO5 RACK1 BLVRA AHCYL1 NOP56 GMFB H3C1 CAND1 GORASP2 CPSF7 CAPZA2 ALDH18A1 SPTLC1 PABPC4 GEMIN5 RPS25 BANF1 UGDH PTGES3 SPART ATP1B3 DDAH2 SLC25A3 SYNJ2 CALU PCNA RPL7 PSMD5 UBE4B VPS4B ZNF185 TPM2 PELP1 SRSF1 AGK RPS6 AP3S1 PCBP2 TSC2 SPTBN1 EPRS1 COX5B RABGAP1 STRBP GNG5 NHERF1 OPA1 ACTR3 PRPF19 TBCA LARP4B IDE CAVIN2 KHDRBS1 ATP2B2 MYH9 HNRNPA0 BLVRB VAMP2 RPN2 ENSA LMAN2 DOCK7 YWHAB WDR44 L2HGDH DCPS NUP214 COTL1 BAIAP2 NEDD8 MVP PPP2R1A SND1 UBXN7 HSPA9 CNDP2 SPAG5 CPT1A CCT6B MINK1 NUP205 TBC1D2 ALDH1B1 SRSF5 HNRNPR DIAPH1 PSMD11 UPF1 CFL2 ADK DLD TAF15 MYL6 PSAT1 LRRFIP1 SUPT16H DAXX FLOT1 EIF3L MRPS6 YTHDF2 LSG1 RPS15A HNRNPA2B1 ASNS CHD4 RAB9A PPP1R12A RPL3 RBM39 SCRN1 ME2 PRPS1 GPS1 CNN2 RPS14 NUTF2 YWHAE TUBA1A SRRM1 ZGRF1 PSME1 HNRNPK ALKBH5 HDLBP CHRAC1 PPM1G P3H1 SUMO2 TUFM VPS35 ZC3H18 PDGFRA RCN1 PDHA1 ACTG1 STX7 CFL1 ANXA3 ECPAS POFUT1 PGK2 SRRM2 ICAM1 KRT75 ADSL CNPY3 PSMA1 PYGB MAST2 IFI16 TMED9 HYOU1 HDGFL2 FARSB PRP4K PGM2 BAG2 CS ZC3H15 RPN1 GRB2 RFC2 ITGB1 PSMA3 ATL3 GDI2 GIGYF2 MAN2A1 DNM2 CD47 NUP35 SMARCC2 P4HA2 CAMK2B NAP1L1 VCP ACAP2 CLTC DUSP3 COPB1 ANXA4 ATG3 LMNA GTPBP4 SNW1 TRIP11 ASPSCR1 RPS26 LARP1 SLK RAB34 IGF2BP2 KRT5 SUPT6H AARS1 RBBP7 RAD23B ATP5F1C RANGAP1 CCDC88A MAP1B DES ATP5PD PTBP1 ARPC2 LARS1 MFN2 TM9SF3 PSMD4 PRPF6 DRG1 HMGA1 STRAP FUT8 TMX1 ARHGAP35 H2BC9 WARS1 NACA RAB7A MIX23 GANAB CLIP1 NCKAP1 TCEA1 YLPM1 PCBP1 DNAJC8 MIA3 IPO9 MBOAT7 YWHAH ANXA5 PHF3 DR1 FNDC3B IKBIP MYG1 CTNND1 NCBP1 PSMC3 DYNLRB2 RAB1A MAP4 MNAT1 PGM3 GSK3A LUC7L2 BAG3 KIF5B PITPNA SHCBP1 PGM1 SSBP1 DNAJB4 AP2A1 SLC25A24 GFM1 DCK CAPZB ERH GNB2 EEF1A1 DDX23 NSDHL ATP1B1 PRKCD SEC13 UBA1 RPL32 SET BAX RPSA RPS16 SH3KBP1 ARHGAP1 EVI2B CCT2 UBE2O PGK1 TPM3 FTSJ3 DHRS7 KRR1 ALDOA SLC35B2 EIF3I ATP6V1G1 EIF1 GPD2 RBM17 DLST NMD3 KRT85 DDX60 VCL CUL4A ALDH1A3 NUP98 CSTF2 POTEE SF3B5 TPM4 ACO1 DLGAP5 EIF4EBP1 ADAR XPNPEP1 CUL4B CTNNA2 RNPS1 COX4I1 PSMC5 GMPS DTD1 PAFAH1B3 CRYBG1 MAP2K3 TXNDC17 ALDH9A1 ENO3 DNM3 UTP14A CHTOP ITGAV PSMC4 GNA13 IARS1 GNL3 ZC3HAV1 MAT2A SF1 KPNA4 RPL17 SNRPF LAMC1 NNT SMU1 ARPC3 TRA2B RPL23 ATP6V1H PSMA4 POLDIP3 PITPNB SUPT5H BZW1 P3H2 SAE1 GOT2 OTUD6B CALM1 DHRS1 FUS PAFAH1B1 JPT2 PFDN5 TFRC AGPS DHX15 EHD1 IGF2BP3 ACLY ABCF3 RPL31 PAWR UBE2V1 HSPA4 ECH1 SCAF4 CAPN1 MARCKSL1 PCNP PAIP1 DDX39A KRT2 ZMPSTE24 NAA15 SLC25A11 PDCD11 H1-10 GOLGA2 UBA3 CCT7 FLNA TIMM23 RRP1 CETN2 PSMD7 TOMM20 DCXR SF3B1 GRHPR GOLGA3 GNB4 MYH3 CTTN TMOD3 PIK3CB HSPA14 PNP SAMHD1 HLA-B HSPD1 RAB5C SCAF11 SACM1L OGT AP3B1 HSP90AB1 RPS19 AACS AP1B1 RUFY1 NCAPD2 KIF1C SEC31A QNG1 GOLPH3L LRRC59 SQSTM1 LAP3 NUP153 EPG5 ATP5MG EIF2S3 SEPHS1 RPL21 KHSRP RPS12 PCYOX1 RRM2 FUBP1 NEBL BZW2 SRP19 DNAJB11 DHX16 SNX12 BCL2L13 DPYSL3 HNRNPA3 NUDT2 RPL5 SNRNP200 MAD1L1 AP1S1 YARS1 HSPA5 CAPN2 SLC7A5 TGOLN2 EXOSC10 ETFB RPLP1 MYO18A PDAP1 EXOC5 PUM1 OTUB1 PARP14 CCT5 EEA1 INF2 SNX3 TALDO1 PHB2 GATAD2A EIF3F RALY PTCD3 KPNA2 FLII NDUFB11 SEC24C EIF1AX SNRPD3 KLC4 AKAP9 TNIK EIF2B3 DNTTIP2 CSE1L UBE2N SNX6 ALDH2 EIF3D DHCR7 CAPRIN1 HNRNPM CTSZ ATP5F1A RHOT2 GDI1 JUND COPE EIF2AK2 TMEM165 SSR3 ATP2A2 COPS4 AHNAK STK10 SGTA ARHGAP21 GLRX3 CANX COX5A PMPCA DNMT1 RPL37A RPS11 GBP1 DDX1 ACTL6A TBL2 H2AZ2 RPL4 TACC3 TAF5 PPP1R18 PDLIM4 FKBP4 NDUFV2 POLR2H ZCCHC8 ANKRD30B WDR1 NDC80 ACOT9 EIF3B RAP1B ETF1 CDC37 CHMP5 SH3BGRL H2BC3 WNK1 PTPN11 TOP2A AFG2A ERO1A INA EIF3E DHX9 RAI14 PPP4R1

Column: table1.xlsx-Sheet1-DEP_symbol
Caption: Click here for additional data file
Genes (8): TGM2 THBS1 PDLIM4 TPM1 TPM2 BASP1 CALU ITGAV

Column: table1.xlsx-Sheet1-tgfb
Caption: Click here for additional data file
Genes (1645): HCFC1 PTGES3 KPNA6 ETFB ESYT2 CLTC ATRIP UBA1 PIK3CB ACO1 STIP1 CD44 EIF3B ERP44 AGTRAP EPS15 HSPA1L KIF20B RPL13 FARSB STOML2 XRN2 STRBP SLFN13 CD47 SARNP NUB1 HNRNPM H1-4 SRPRB PSMC1 MIA3 DLGAP5 SPATS2 YWHAH COX17 GNG12 EXOSC4 SACM1L RBM39 RRP1 LMNB2 ACAT2 DPYSL3 TPM4 PARP14 PSMC2 UBE2L3 DNAJB1 KRT14 XRCC6 TBC1D2 DECR1 CAT RPS6KA3 SCAF11 EVI2B RBM25 NUP98 SMARCA5 UBE2V1 DNTTIP2 ACIN1 PGAM1 AACS GLUD1 USP5 CMTR1 MCM7 JUP MANF RPS3A EEF1A1 VDAC2 KRT9 DYNC1LI2 ATP2A2 PCBP1 SFXN1 TPBG APEH PPFIA1 S100A11 DHCR7 CHD4 SNRPC GSK3A ATG3 CDV3 SART3 TXNL1 LAS1L L2HGDH ATP5PD TMED9 PDCL3 CAVIN1 PSMA1 CEP170 SART1 DNAJC9 KRT2 RBMX HSPA14 STT3B VCL FMR1 KIF1B SNRPD2 PALM2AKAP2 NUTF2 APMAP EIF2S2 PREP INA ACYP1 ATP6V1A SNX2 SUGT1 KRT8 CTTN ADRM1 PFDN5 PNN FSCN1 RAD23B CFL1 ACADVL MCM5 TOP2B H1-0 IFIT1 NDUFB11 NRBP1 DNAJA2 FARSA MARCKSL1 PDIA4 ACTN2 DIAPH1 DNPH1 FHOD1 KRT17 TRMT6 PRKAR1A CLINT1 CTNNA2 GAK PPME1 ASNS CUL3 SRSF6 PSMD13 CTSB NUDT2 RAB23 LRRC47 ERO1A CSDE1 ACBD3 PRPF4 PRPH RRP1B RPLP2 TCP1 SNRNP200 COA6 RNMT KIF1C RNASEH2A KHSRP SNX4 OGFR SEC13 ACO2 ATP2B1 SRC PHB1 CCDC6 TP53 SPAG9 PNPT1 SEC23IP TOP2A FKBP8 DFFA EHD1 NDC80 CORO1C OTOF PRKCD TRMT1 IFIT3 DARS1 ENDOD1 TUBB2A FIP1L1 PABPC5 TDRD7 ATL3 PHF3 CAD PTPN1 RAB1B RPS16 SLC25A13 ECPAS EIF3L ACSL4 ABCE1 SSR4 MRTO4 TAF15 RPS11 ZW10 MAST2 RAB2B PFKL TMEM109 DPP3 GRWD1 CBX3 ACLY UPF1 EDC4 CETN2 PELP1 CACYBP DKC1 RAB3B MYH9 NR3C1 PPIAL4G PRKCA RCN1 CCDC22 UBA2 GNAS PDGFRA MAPRE1 L3HYPDH HNRNPA0 RBM28 MRPL12 IGBP1 EIF6 SP100 RHEB UBQLN2 HNRNPH3 EIF3J PSMD4 PFKP RBBP5 DCTN2 NASP NIBAN2 ATP1A1 SPAG5 SEC16A RAB8A SERPINH1 GMPS MYL12A H4C9 RAB12 POTEE RAN XPNPEP1 CRK PSAT1 RANBP1 ITGB1 GEMIN5 BTF3 NUP88 DHX38 NME9 NES IFT172 MACROH2A1 PRDX6 PGP INF2 TP53I3 SMARCA4 MEAK7 EDF1 ATP6V1G1 TAB1 PPM1B CDC42 CHCHD3 PFAS PPP2R5D COTL1 PCNP RPL12 CTSA UGDH PPA1 TBC1D15 UBE2M CROCC FAM120A RCC1 MCMBP IDE AARS2 PPP1CB CBR1 SBDS SSRP1 SF3B4 ARHGAP21 DTD1 PPM1A NSDHL POTEF PRPF40A ECHDC1 SMG8 TPM3 ARPC5 DLST PYGB PDAP1 PPFIBP1 DNAJC11 PTBP1 COPB1 PAPSS2 CAST AIMP1 PFDN2 ZYX EIF4G3 SEC61A1 ATAD3B ROCK2 UBQLN4 RNH1 ITGA6 XPO1 ATXN2L CALU SNX5 SAMHD1 TBL1XR1 RPS25 ATP6V1E1 CAP1 THOP1 RAI14 KIF11 FKBP3 MAVS ATP1B1 MBOAT7 EIF3A OGT SHMT2 FUBP3 MVP NCLN SLC25A3 IARS1 RAB1A GGCT TOMM22 THBS1 POFUT1 LOX LAMC1 SAMM50 DBNL ACSL3 FNDC3A PRMT1 CLIC4 ADSL UBE4B ATP2A3 BAZ1B RAB11B ZCCHC8 PSMB5 SYAP1 NCBP1 ACAT1 ARHGAP35 NSUN2 GOLPH3 NIT2 CUL4A ACTBL2 RPA1 DSG2 COPA IST1 NONO RPS4X PLS3 PML EEF1G PSMC6 CIAPIN1 VIM YBX1 PSMC4 KRT1 NME1 PSMD2 SUPT6H ATP5F1C SLC7A5 KRT5 PGK2 COX4I1 SUMO2 RAB14 PSMA4 PSMD6 OPTN IDH3A KRI1 GBP2 CBFB YWHAZ G3BP1 RPS8 TRIP11 GNB1 GDI2 CARS1 EMC1 CUTA AXL PRPS1 DSTN CHD5 SNW1 MSH6 TRA2B ATP5F1D SNU13 DHX15 RFC3 OAS3 GET3 MX1 RPN1 BLVRB HIBADH RPL21 PAWR YWHAE CSE1L P4HB EIF4EBP1 VTI1B MRRF FERMT2 PITPNB RHOA TUBA1A CNP NDUFA10 MDC1 RPS2 CSNK2A2 CCDC171 PLAA GID8 EIF2B3 PRKCSH ENO1 NUCLEOLIN PACSIN2 USP37 RPL23A ACOT7 CHMP5 MYH14 PHGDH CCT4 RPL13A PAIP1 SCAF4 PGK1 PPAN KPNB1 ZNF207 SMTN MAP7D1 SET PGRMC2 RPL23 CLIC1 SLAIN2 TRAF2 NOP2 COLGALT1 NUP133 MIX23 BANF1 SPATS2L PDIA3 PA2G4 HSPE1 COPB2 PDXDC1 CCT2 ACTR3 LANCL2 MSN FAM114A1 ARHGAP1 U2SURP DCPS SQSTM1 SLK SCAMP3 DBN1 SEC24C AKR1A1 NUP35 ST13 NUP214 FXR1 CKAP4 ATP5MG YWHAG ATP1B3 SMARCC2 TUFM KTN1 HSPA1A SMU1 SRRT PALLD NUP93 PICALM DDB1 RPS28 GNB2 ATP6V1B2 PDLIM1 STRAP ARL6IP4 RRAD MPHOSPH10 CUL4B RAB7A RPL11 UBQLN1 EEF2 GNL3 SAE1 SRSF1 SRPK1 TMSB4X RNF40 PTGR1 SNX3 CKAP5 GPD2 ALYREF TUBA1B RUVBL1 AIP HNRNPF PIK3R4 DYNLL2 NOC2L KRT75 CCAR2 ATP5MK ZC3H18 KRT84 DNAJB6 COIL EIF4B RPL7 USP14 PRPF6 SOD1 TXLNA COPG2 ADPRS PPIF SF3B2 NENF ATXN10 SCRN1 PCK2 MYH3 DAXX ANKRD30A KIF2A PDLIM5 C12orf43 TRMT10C UBE2L6 SERBP1 NAA35 RPL29 PTPN11 STK4 ARHGEF1 RO60 NCEH1 ALDOA NLE1 TNPO1 RANGAP1 NEDD4L EIF3I EPS15L1 RFC4 GOLIM4 TOMM34 IKBIP TJP1 TUBB6 ITGAV UQCRB XRCC1 SUGP2 RARS1 PRPS1L1 STMN1 RAD50 PPIB FKBP1A ALDOC MATR3 ZRANB2 ACTG2 NFKB2 GIPC1 RAB10 GNPDA1 SFXN3 HNRNPR UBA5 AAR2 UBXN7 USO1 IGF2BP2 GNA13 RPS18 DNMT1 PRMT5 EIF2A PPP1R13L ATP2B4 ATP5F1B TUBB SLC35B2 EZR AHCY RNF20 NPM1 RPL7A LRPPRC PRIM1 SHMT1 VDAC1 ATP5F1A PHF5A SNRPD3 MYH2 AP2A1 XPO5 GLB1 PRDX3 TELO2 HDLBP CAPZB SLC25A5 PSMA7 H1-10 CAPZA2 UQCRC2 CDC5L H2BC9 TUBB3 MRPL40 EIF4A2 GSN MAP2K3 HNRNPA3 RMDN1 PSMB6 KRT73 AFG2A NCKAP1 RSU1 SMARCA1 GART ITGA3 KPNA2 PDIA5 PLOD3 DHX36 RBBP4 YKT6 PABPC1 COPS3 RABEP1 NUP205 DNAJC8 FHL2 SHCBP1 SUPT16H DLD SFPQ ANKRD30B STUB1 OLA1 NAA15 SNX12 TRIM28 KIF2C NDUFS3 ACTL6A HCCS ARPC5L AP2B1 EXOC8 ADAR MTREX UPP1 PAFAH1B3 TALDO1 RPL4 DDX5 ATP6V1F CRKL FUS NUP107 DNM1L MYBBP1A SYNJ2 MYO1E TOP1 ARHGDIA QDPR UBE3C FEN1 ZGRF1 ZC3HAV1 TIMM44 ETF1 VPS4B C14orf119 C12orf57 AP3D1 TPD52 PKP2 STX7 TAGLN3 VAPB SH3KBP1 LZTFL1 KRT10 AARS1 CTSZ AP3S1 TPM2 BZW1 MRPL11 KRT77 MRI1 WNK1 ICAM1 GRHPR MYH10 NUDCD1 TBCD PRDX5 TYMS TACC3 GPHN DIP2B SERPINB6 LDHB TRAP1 MAGED2 PSIP1 DUT PBDC1 SCFD1 YLPM1 CCT7 OXCT1 SEC31A ACTN3 HSPB1 MDH1 ACOT9 PITRM1 SLFN11 TCOF1 PSMD3 ATP2B2 TFG ENO3 MAD1L1 PPIC ENSA PGLS HPCA HSP90AA1 UBE2V2 SF3A1 PPA2 AHSA1 SH3GL1 NDUFV2 ALCAM ARFGEF1 GSK3B DNM3 ANXA4 PSMA3 MEA1 PCYOX1 SND1 UQCRFS1 PKN2 VCP LMAN2 MT-CO2 MDH2 GOT1 TM9SF2 CTNNA1 EIF3C PSMB1 RAB18 DR1 ARF5 VBP1 RPL9 PSMD12 ABCF2 SUCLG2 CAVIN2 RPS17 RUVBL2 PDCD11 SNRNP70 ARFIP2 TAF6 JPT2 LGALS3BP HSPA8 HDGFL2 HKDC1 EIF4G2 CTNND1 EXOSC6 TARS1 EZH2 GINS1 EML4 CDKN2A FKBP10 HSPA4 FAF2 GPKOW ELAC2 HNRNPA2B1 ANXA3 PPP4R1 TXN RPS13 POLD1 ZFR PPIA CRYBG1 HADHB ELAVL1 PSMB7 TOMM6 PSME1 CDKN2AIP NDRG1 TM9SF3 SGTA SYNCRIP LARP4B KHDRBS1 DCK GCC2 LSG1 CNOT12 RFC1 STK10 MME PRPF3 AKAP12 KPNA1 LAP3 FTSJ3 VDAC3 CSNK2B GNAI3 PTPN12 CMAS APOL2 HMOX2 CCDC47 ILF3 OGA ALDH6A1 ACP1 PPP2R2A MPDZ ARPC2 COPZ1 SYNM VASP VPS26A IQGAP1 TCEA1 ACTN1 HK1 ATP2B3 YWHAQ SLC25A24 CCAR1 POLDIP3 UNC45A IRGQ LRRIQ4 PSME3IP1 FXR2 PMPCA RBM17 PDS5A ESYT1 IDH1 ANXA2 UTP14A ALDH1B1 KIF20A PTRH2 NACA CHORDC1 XPOT EXOSC8 ALDH18A1 HNRNPH2 RAB5C TJP2 PSMD1 WDR82 FUT8 AFAP1 PTCD3 ARF4 GSTO1 EBNA1BP2 PMPCB GDI1 MARCKS ATP5PF GLOD4 ISG15 NEBL CNN2 RRBP1 PPP2CA ATIC KLC2 MAP4K5 KRT12 IPO7 CFL2 OTUD6B WDR44 SMC2 KIFC1 EPHA2 NCAPD2 MFN2 EMD CAPN1 UGGT1 TPP2 PLXNB2 ADGRE5 SF3B1 CDC37 UBA3 XRCC5 NTMT1 SF3B5 EIF2S3 PCNA RALY PRKCE FNDC3B ARCN1 ADH5 CPSF1 RIC8A CNDP2 HGS RPLP1 CDC23 BAX CD2AP CCDC50 CSTF1 PRKCI KLC4 LARP1 YBX3 NMD3 STOM PSMB4 SLC16A3 GMFB EXOC5 COX5A PKM SLC2A1 LDHA CBR3 KRT19 SCCPDH DDX46 QNG1 SH3BGRL RPL31 RBM10 YAP1 H2AC12 RABGAP1 P3H1 SPART RIPOR1 BLM DDX49 YWHAB CSTB IFI16 MMUT CDK1 RACGAP1 PLIN3 SUB1 RECQL PATL1 HSPA2 RPN2 TGFBI ARFIP1 KIF5A RPS7 EIF2AK2 AGPS MLEC PPP1R18 AP1G1 PARK7 VAMP3 SPTLC1 TBL3 FLOT1 RPL36 ANXA5 DDX1 PPP6R3 TTC1 ACTR10 H2BC3 S100A13 RPL35A CCT8 NQO1 FLII GBF1 ENO2 PPP1CA OTUB1 ABCF1 ARPC1B SMC3 PAFAH1B1 PLS1 PES1 PARP1 HDAC2 HADHA DRG2 SCP2 DDX3Y PSMD14 GBP1 CLTB PABPN1 TIMM23 NOP56 DDX60 PPP1R12A DHRS7 DDX6 ANLN DYNC1LI1 PANK4 PDIA6 UBAP2L NDUFS2 IFI35 ATP5PO DNAJA3 HMGA1 PNPO RBM4 TRAF1 RRM1 TBC1D23 DDX23 DDX17 TFRC ZNF185 MAPK1 RAB9A DUSP3 ANXA7 NUMA1 POR WDHD1 DYNLRB2 TSR1 EIF1 PRIM2 RDH11 MTA2 ZMPSTE24 BAG3 CSRP1 TKT IGF2BP3 HDGF JUND MCM2 RPL6 RAD21 ROCK1 TUBA4A ACTG1 MNAT1 CLTA AP1S2 UGP2 NT5DC1 VTA1 DNAJC7 CAV1 WARS1 AIFM1 CYFIP1 RPL5 LGALS1 POTEJ GINS3 COPE KRT72 DBR1 ERCC6 AP3B1 BSG AP1B1 RDX UBA6 PKN1 RTRAF KRR1 CDK6 GANAB MX2 GATAD2A ASPSCR1 NIBAN1 PIK3C2A IPO4 DDX18 ACTR2 TPI1 SF1 IPO5 TSLIG3B SMS POP1 EIF3E RAD23A EHD4 PFN1 NOP58 GTF2I SRP19 GPS1 ECH1 NAP1L4 HSPBP1 KRT80 FKBP5 MCCC2 GNB4 ATP2A1 DHRS1 CTNNB1 RPS6KA6 FABP5 NUFIP2 PRRC2B PDLIM4 WDR1 KIF1A PSMB2 RTF1 FER1L6 MAT2A FYCO1 HMMR DES YTHDF2 RAB2A BCAP31 EPB41L2 H1-5 F3 P4HA1 KPNA4 TRIM25 UBE2O GTPBP4 PSMG1 CLPP RPS27 ACTN4 BLVRA SSBP1 STT3A NMT1 COPS4 EIF4A1 CTPS1 GLG1 RSL24D1 BCLAF1 SHPK EIF2S1 LSM2 EXOSC7 SEC22B HSD17B10 ANXA1 NLN GNG5 TOMM20 PGM3 CCDC88A ITGA5 THRAP3 RPS26 BASP1 SEPHS1 EEA1 PEPD ZNF638 PLOD1 DDAH2 ARFGEF2 LMAN1 HSPA5 CYRIB IFT74 LUZP1 SNX6 KALRN LARS1 SKP1 SERPINB8 CPD HSPD1 MRPL46 TPT1 GOT2 TP53BP1 CALR OSBPL11 SRSF9 GFPT1 MTHFD1 NAE1 FUBP1 RTN4 PDCD6IP TTBK2 ALDH9A1 UAP1 ITPA RRAS2 EFHD2 SAR1A PRPF19 SRP68 GAPVD1 RAB5A DHX9 NAT10 NUDC HTATSF1 ATP6V1H SAFB NNT GOLGA3 MYOF RPL36AL EIF3D RPS6 GLRX5 SMCHD1 SMC4 TXNDC5 ANKFY1 RIGI DNAJB4 CLIP1 STX5 WBP11 KRT18 CNPY3 LTA4H GIGYF2 TGM2 LRRC59 NUP54 ARAF ALDH4A1 BOP1 SSB CPNE3 RPS9 PITPNA TPD52L2 TMPO MCM6 RRM2 RPS14 NUP188 LSM3 PODXL PSMD7 EPRS1 LMO7 WDR11 TUBA3C PURA OSBP TWF1 CPT1A LRRFIP1 RAB6A WTAP DHX30 LUC7L3 CDK5 TSC2 CANX HSPH1 HSPA4L KRT7 RSL1D1 DNAJB11 IDH2 PGM2 ADK OPA1 DIS3 EEF1D UBA7 SEC63 TMEM165 RTCB PFDN4 SPTLC2 TSPYL1 GLS EXOSC10 NARS1 OAT ALDH2 RHOT2 ATAD3A NUP153 NCAPG MCM4 CCT6B CHMP7 DDX39A FH GNL3L HAT1 PDS5B EIF3M TUBB4B ARPC3 FLT1 RIPK1 ANXA6 PUM1 SRRM1 EIF5B SMNDC1 EEF1B2 BAG2 MCM3 MINK1 VAT1 G3BP2 SUPT5H PYM1 BAIAP2 SAFB2 EMC3 LMNB1 UACA G6PD HNRNPK NOMO3 AHCYL1 DPYSL2 F11R SFN PYGL GOLGA2 CCT5 ZNF326 VARS1 SRP9 EIF4A3 PLP2 IPO9 MYL9 KANK2 ANXA11 PGM1 RPAP3 AARSD1 KIF4A GRPEL1 DDX21 HM13 KRT6A AK3 CASP3 UBE2K RAB32 PPP2R1A MRPS6 SEH1L PM20D2 SPECC1L HPRT1 CALM1 MYO18A TF CHD3 ZC3H15 TMX1 NOLC1 GFM1 DNAJA1 PSMC5 RBM14 NPLOC4 MRGBP MYH11 GSS P4HA2 CTSC RAB3GAP1 DDX19B MTDH RPS3 LETM1 PYCR1 EIF4H TAX1BP3 OAS2 HSPA9 ERP29 ERC2 RPS20 SARM1 GLRX3 RPS19 TMOD3 BCL2L13 LUC7L2 ABCA7 SERPINB1 P3H2 LMNA RAB13 SF3A3 PSMD11 DHX16 GRB2 CNN3 SNAP23 PSMD5 TXNDC17 PRDX2 GNL1 ECHS1 SRP72 CAMK2B PDHA1 ABCF3 WDR5 TNIK PRR14L PANK2 SNRPF GORASP2 COX5B GFAP KRT85 SF3B3 PPID STAT1 SRSF5 CAND1 UBL4A POLR1C HYOU1 EPB41L3 ADNP EHBP1L1 PGAM5 COPS5 DDX41 PLEKHA4 RCC2 FKBP4 LASP1 KATNAL2 RACK1 CSTF3 AP1S1 PRPSAP1 HSP90B1 PAK2 PSMA5 TOMM70 HNRNPDL PLXND1 SLC25A6 ASPH PLCG1 RPLP0 GNAI2 KIF5B CAPG EIF3F MAN2A1 S100A16 ERLIN1 ERH DEK CLPTM1 TMED10 CCT6A CLUH PDHB AHSG LAMB1 RRP12 VPS35 DNM2 GFPT2 EIF5 RUFY1 SQOR CLPB RBM12 CAPZA1 TAGLN2 KRT79 PPM1G DOCK7 NHERF1 COPG1 CAPN2 DDX50 KYAT3 USP10 RHOG KRT3 ANXA8 PEBP1 TUBA1C AKR1B1 AAK1 GAPDHS UQCRC1 LAMP1 CAPRIN1 ALDH1A3 YARS1 ALKBH5 PNP TAF5 CHTOP USP7 PGD NSFL1C KARS1 TCAF1 HOOK3 RPL10A HSP90AB1 POLR2A PRP4K RFC2 GALK1 VPS29 DRG1 ARF3 H3C1 OXSR1 EFTUD2 DENR TFAM RPS12 HNRNPL

Column: table6.xlsx-Sheet1-emt_symbol; table5.xlsx-Sheet1-emt_symbol
Caption: Click here for additional data file
Genes (35): TPM1 COPA TGM2 TGFBI ENO2 PLOD1 CALU THBS1 PDLIM4 ITGA5 PLOD3 TAGLN TPM4 PPIB VIM SPARC MYL9 ITGB1 FERMT2 MCM7 PFN2 DST FLNA ITGAV TPM2 CD59 LOX CAPG DPYSL3 CD44 BASP1 LGALS1 SERPINH1 CAP2 LAMC1
